Gene lists read by software from the paper's tables and supplementary files (Rummagene). Names were converted to human gene symbols, whatever the organism studied; row order is not kept.

Genes (1942): AARS1 ABCA3 ABCA6 ABCB4 ABCB7 ABCB9 ABCC3 ABCF2 ABHD11 ABHD15 ABI3 ACAA1 ACAD8 ACAD9 ACADM ACBD3 ACER2 ACER3 ACO2 ACOT1 ACOT2 ACRBP ACSBG1 ACSS1 ACTA2 ACTN4 ACVR1 ADAM11 ADAM15 ADAM9 ADAP1 ADAR ADCY3 ADCY6 ADCY9 ADGB ADGRG1 ADGRG6 ADGRL4 ADISSP ADORA2B ADPRH ADTRP AFF2 AFF3 AGA AGAP3 AGRN AHCYL2 AHR AIM2 AIPL1 AK3 AKAP7 AKAP8L ALDH6A1 ALDH9A1 ALDOC ALG3 ALG5 ALOX15 ALPK1 ALS2 AMBP AMBRA1 AMER2 AMIGO2 ANAPC11 ANAPC2 ANGEL2 ANGPT1 ANKRD33B ANKRD40 ANKRD52 ANKS3 ANO6 ANTKMT ANXA7 AOC2 AOC3 AP1S1 AP2A1 AP2A2 AP2M1 APBA1 APBB3 APLP2 APOL1 APOLD1 APP APRT AQP9 AQR ARAP2 ARB2A ARF6 ARFIP2 ARGLU1 ARHGAP17 ARHGAP18 ARHGAP22 ARHGAP26 ARHGAP31 ARHGAP32 ARHGAP33 ARHGDIA ARHGEF10L ARHGEF3 ARHGEF37 ARHGEF7 ARHGEF9 ARID1A ARID4A ARID4B ARL1 ARL4D ARL5A ARL6IP4 ARMCX1 ARPC4-TTLL3 ARPP21 ARRDC3 ARSK ASAH2B ASAP1 ASCC3 ASPH ATF1 ATF6B ATG16L2 ATG3 ATOSA ATP11A ATP11B ATP13A1 ATP1A1 ATP2A2 ATP5F1B ATP5F1D ATP5MC3 ATP5MK ATP5PB ATP5PF ATP6V0C ATP6V0D2 ATP6V1A ATP6V1B2 ATP7B ATP8A2 ATRN ATXN2L ATXN7 AURKA B2M B3GALT6 B3GNT5 B4GALT6 BAG6 BAIAP3 BAK1 BAMBI BANF1 BANP BATF2 BAX BBX BCAS1 BCAS3 BCL3 BEX4 BICD1 BICD2 BICRA BIRC2 BIRC5 BLMH BLTP2 BLVRB BMF BNIP3 BOLA2B BORCS6 BPHL BRK1 BRPF1 BST1 BTBD10 BTG1 BTG2 BUB1 BUB1B C19orf47 C1GALT1C1 C1QBP C1QTNF12 C1QTNF6 C1R C1orf115 C1orf116 C21orf91 C22orf39 C2CD2L C2CD3 C3orf70 C4A C4orf33 C5 C5AR1 C5AR2 C5orf63 C6orf62 CA1 CA13 CA2 CA5B CACFD1 CADPS2 CALML4 CAMKK1 CAMSAP2 CAMTA2 CAND2 CAPN10 CAPN2 CAPN7 CAPRIN2 CAPZA2 CARD9 CARF CARM1 CASP3 CASP6 CAV1 CAVIN1 CAVIN2 CBFA2T3 CBR3 CCAR2 CCDC117 CCDC126 CCDC14 CCDC170 CCDC171 CCDC191 CCDC28A CCDC86 CCDC91 CCDC97 CCL27 CCL3 CCL5 CCM2 CCM2L CCNA2 CCNB1 CCND3 CCNJL CCNK CCR2 CCT8 CCZ1B CD14 CD1D CD226 CD244 CD27 CD274 CD300E CD300LD CD300LF CD34 CD38 CD3D CD3G CD46 CD47 CD7 CD72 CD80 CD84 CD8A CD96 CDC14B CDC25B CDC34 CDC37 CDC42BPA CDC42BPB CDC7 CDCA7 CDH23 CDK10 CDK13 CDK17 CDK19 CDK2AP2 CDK5R1 CDK9 CDKL3 CDKN1A CDKN1C CDKN2AIP CECR2 CENPA CENPB CENPH CENPV CEP104 CEP20 CEP57L1 CEP63 CEP97 CERS4 CES2 CFAP141 CFAP251 CFH CHD6 CHD9 CHERP CHIT1 CHLSN CHM CHMP2B CHRM1 CHRM3 CHRNB1 CHST11 CHSY1 CHUK CIAO2A CIC CIP2A CIRBP CIT CITED2 CLCC1 CLCN7 CLEC16A CLEC1B CLEC4A CLEC9A CLIC5 CLIP2 CLK1 CLK4 CLN8 CLOCK CLTA CLTB CMAS CMIP CMPK2 CMTR1 CNDP2 CNGB1 CNOT7 CNR2 CNRIP1 COG5 COL11A2 COL6A6 COMT COPB1 COPS6 COQ9 CORO1C CORO2A COX5B COX7C CPED1 CPLX2 CPNE1 CPSF1 CPSF4 CRACD CRBN CREBL2 CREBRF CREG1 CRISPLD2 CRLF2 CRTAC1 CRTC2 CRTC3 CS CSAD CSF1 CSF1R CSF2RB CSGALNACT1 CSNK1E CSNK2A2 CTDNEP1 CTDP1 CTNNBIP1 CTNND1 CTSA CTSB CTSC CTSE CTSO CTSW CTSZ CTTN CTTNBP2NL CUL7 CWC27 CXCR4 CXXC5 CYB561 CYB561A3 CYB5D2 CYB5R3 CYC1 CYP2D6 CYP2J2 CYP39A1 CYSLTR1 CYSLTR2 DACT1 DAD1 DAPK2 DAPP1 DARS1 DAZAP1 DBI DCAF5 DCLRE1B DDHD1 DDHD2 DDI2 DDIT3 DDOST DDX19A DDX23 DDX39A DDX41 DDX46 DDX47 DDX5 DDX60 DECR1 DECR2 DENND1A DENND2A DERL1 DERL2 DET1 DGUOK DHRS3 DHX8 DHX9 DIP2A DIP2C DIS3L DLD DMC1 DMKN DMPK DMWD DNA2 DNAAF3 DNAH17 DNAI4 DNAJB1 DNAJB11 DNAJB4 DNAJB5 DNAJC10 DNTT DOCK2 DOCK4 DOHH DPAGT1 DPCD DPEP2 DPP7 DPP9 DPYSL2 DQX1 DR1 DRAM2 DRC7 DRG2 DRP2 DSE DST DTD1 DTX3 DUSP11 DUSP22 DUSP3 DUSP5 DVL3 DYNC2I1 DYNLT5 E2F4 EBNA1BP2 ECE2 ECM1 EDNRA EDNRB EEF2K EEIG1 EFR3A EFTUD2 EGLN1 EGR1 EGR2 EHHADH EI24 EIF2AK2 EIF2B2 EIF2B5 EIF3B EIF3CL EIF3L EIF4A1 EIF4A2 EIF4G1 EIF4G2 EIF4G3 EIF5 EIF5A EIF6 ELAC1 ELAC2 ELAVL1 ELF1 ELMOD2 ELOB ELOVL1 ELP5 EMC1 EMILIN2 ENDOU ENO1 ENTPD1 ENTPD7 ENTREP3 EOMES EP400 EPB41L4B EPN1 EPOR EPS8 EPSTI1 ERC2 ERLIN1 ERMARD ESPL1 ESR1 ESYT1 ETFRF1 ETS1 ETV5 EVPL EXT1 EXTL3 EYA1 F10 F11R F2R F7 FABP7 FADS2 FADS6 FAHD2A FAIM2 FAM110B FAM117A FAM120A FAM151B FAM20A FAM20C FAM219A FAM91A1 FASTKD4 FBF1 FBLN2 FBP1 FBRSL1 FBXL2 FBXL20 FBXO10 FBXO36 FCN2 FCSK FFAR2 FGD1 FGD6 FGL2 FHIP2B FHL1 FKBP7 FKBP9 FLCN FLOT2 FLT3 FMN1 FMNL2 FN3K FNBP1 FNDC1 FNDC3B FOXM1 FOXO4 FOXRED2 FPR3 FRAT1 FRMPD4 FRRS1 FUNDC2 FUS FUT7 FZD4 FZD6 FZD7 G0S2 G6PD GAB2 GABARAPL1 GABBR1 GAD1 GADD45A GADD45B GALNT6 GALNT9 GAN GANC GARIN3 GATA1 GATAD2A GATM GBP4 GBP6 GCH1 GCNT1 GDA GEM GFI1B GFM1 GFOD1 GGACT GGT5 GIMAP1 GIMAP4 GIMAP7 GIMAP8 GIPC1 GK GLCCI1 GLE1 GLIPR1 GMDS GMEB2 GMPR2 GNAZ GNB1 GNB4 GNG11 GNGT2 GOSR1 GP5 GP6 GPAT4 GPATCH2L GPC2 GPKOW GPLD1 GPNMB GPR137B GPR146 GPR157 GPR171 GPR19 GPR35 GPR84 GPR85 GPRASP1 GPRC5B GPSM1 GPSM2 GPX1 GRAMD1C GRAP GRM1 GRPEL1 GSDMC GSTM2 GSTM3 GSTZ1 GTF2H3 GTPBP1 GTSE1 GUCY2C GUSB H1-1 H1-2 H1-5 HACD4 HACL1 HAL HAX1 HCAR2 HCFC1 HCST HDAC6 HDC HEG1 HEMGN HEMK1 HERC1 HERC3 HERPUD1 HFE HGF HIBCH HID1 HIP1 HIP1R HIPK3 HM13 HMGN5 HNRNPC HNRNPL HNRNPM HNRNPUL2 HOMER1 HOPX HPGD HROB HSD17B12 HSD17B4 HSD17B8 HSH2D HSP90B1 HSPA12A HSPA13 HSPA14 HTT HUNK HYOU1 IARS1 IBSP ICE1 ID1 IDH3A IDS IER2 IER3 IER5 IFI30 IFI44 IFIH1 IFIT1B IFIT2 IFIT3 IFNGR1 IGSF8 IKBIP IKBKE IKBKG IKZF2 IL12A IL13RA1 IL15 IL17RB IL1B IL1R2 IL1RAP IL20RB IL2RB IL4R IL5RA IL6R IMMT IMPG2 INF2 ING1 INO80E INTS5 INTS6 IP6K2 IPO13 IPO9 IQCE IRAG1 IREB2 IRF1 IRF2BP2 IRF2BPL IRF7 IRF9 IRGM ISG20 ISLR ITGA2B ITGA5 ITGA6 ITGA8 ITGAD ITGAE ITGAV ITGAX ITPRID2 ITPRIP IVNS1ABP IZUMO4 JADE2 JAK3 JAKMIP1 JAML JCHAIN JOSD1 JUNB JUND KANSL1L KATNAL1 KCNAB2 KCNJ10 KCNJ5 KCNK13 KCNK5 KCNK6 KCTD11 KCTD17 KCTD18 KDM6A KEL KHSRP KIAA0930 KIAA1958 KIF20A KIFC3 KIT KLC1 KLF1 KLF13 KLF2 KLF3 KLF9 KLHDC3 KLHDC8B KLHL17 KLHL25 KLHL4 KLHL42 KLK3 KLRD1 KPNA6 KPNB1 KRCC1 KRT83 KRTCAP2 KTN1 L1CAM L3MBTL1 LAG3 LAMB2 LAMC1 LAMP1 LAMP2 LANCL1 LARP1 LARP1B LATS2 LAX1 LBH LCK LCT LDHA LETM2 LGALS3BP LGALS8 LIFR LILRA5 LIMD2 LIPN LMBRD2 LMF2 LMLN LMO2 LONP1 LPAR2 LPCAT4 LPL LPXN LRBA LRFN1 LRG1 LRIG3 LRMDA LRP1 LRP10 LRP12 LRP6 LRPAP1 LRRC1 LRRC58 LRRC59 LRRC8B LRRN3 LRRN4 LSM10 LSM2 LSR LTN1 LXN LY6D LY75 LYPD6B LYRM9 LYSMD4 LYST LZTS2 M6PR MAFK MAG MAK MAMDC2 MANBA MANEA MAP2K6 MAP3K15 MAP3K5 MAP3K7 MAP4K1 MAP7 MAP7D1 MAPK1IP1L MAPK6 MARVELD1 MAST2 MAST4 MATCAP2 MATR3 MBLAC2 MBOAT1 MBOAT2 MBP MBTD1 MC5R MCAM MCF2L MCOLN2 MCUB ME2 MECOM MED1 MED15 MED22 MED25 MED7 MEF2A MEIS1 MELK MEPCE MEST METTL26 METTL27 MEX3A MEX3B MFGE8 MFN1 MFSD1 MFSD2B MFSD6L MGAT4A MGAT4B MGME1 MICU3 MIER3 MIF4GD MINDY3 MIPOL1 MMADHC MME MMGT1 MMP19 MMP25 MMRN1 MNS1 MORF4L1 MPZL1 MPZL3 MR1 MRM1 MRNIP MRPL18 MRPL20 MRPL4 MRPL51 MRPL54 MRPS18A MRS2 MS4A6A MS4A8 MSI2 MSN MSS51 MT-CYB MT-ND2 MT-ND4 MT-ND5 MT1A MTCH2 MTERF1 MTF2 MTFR1 MTFR2 MTHFD2 MTHFS MTMR9 MTO1 MTRFR MTSS1 MUC13 MUSTN1 MUTYH MX1 MXD4 MYB MYBPC3 MYCN MYCT1 MYD88 MYDGF MYLIP MYLK MYO1A MYO1B MYO1G MYO6 MYO7A MYOF MYOM1 MZF1 N4BP3 NAA15 NAA16 NAAA NAB2 NABP1 NAGPA NAP1L4 NAPSA NARS1 NAT8 NAV2 NCBP1 NCKAP1 NCKIPSD NCLN NCOA5 NCOR2 NCR1 NDFIP2 NDUFA2 NDUFB10 NDUFB5 NDUFS6 NEB NECTIN1 NECTIN4 NEDD4 NEDD8 NEK2 NEK3 NEK8 NEMP2 NFIC NFKBIA NFKBIE NGLY1 NHERF4 NIBAN2 NICOL1 NID2 NIPAL3 NLRP12 NLRP3 NME1 NNT NOP53 NOP9 NOS2 NOSTRIN NPHP3 NPLOC4 NR3C2 NR4A3 NRG1 NRGN NRP1 NRP2 NSF NSUN4 NT5DC1 NT5DC2 NT5DC3 NTAQ1 NTNG2 NUAK2 NUBP1 NUDC NUDT12 NUDT16 NUP155 NUP160 NUP214 NUPR1 OAS1 OAS2 OAS3 OASL OCEL1 OFD1 OGDH OGT OLFM1 OLFML3 OMG OPN3 ORM1 OSBPL1A OSBPL5 OTUD5 OTULINL OVGP1 P2RX1 P2RX7 P2RY1 P2RY12 P2RY14 P2RY6 P4HB PA2G4 PAFAH1B3 PAK1IP1 PALLD PALS1 PAN3 PANK2 PARP11 PARP14 PARP8 PARP9 PATJ PATL1 PAXIP1 PAXX PBX2 PCBP1 PCBP2 PCDHB12 PCDHB13 PCGF3 PCMTD1 PCNX3 PCTP PCYT1A PCYT1B PDAP1 PDCD5 PDCD6IP PDE3B PDE4B PDE5A PDIA3 PDZK1IP1 PEAR1 PELP1 PER1 PERP PF4V1 PFKP PGAP4 PGCKA1 PGGHG PHACTR4 PHAF1 PHETA2 PHF1 PHF11 PHF14 PHF19 PHF2 PHRF1 PI4K2A PIGH PIGQ PIGT PIK3CD PIK3R1 PINK1 PIP4K2A PITHD1 PITPNA PITPNB PITPNC1 PJA2 PKNOX1 PKP4 PLAA PLAAT3 PLBD2 PLCB1 PLCB4 PLCG1 PLD4 PLEKHA3 PLEKHN1 PLEKHS1 PLGRKT PLIN2 PLIN4 PLK1 PLK2 PLSCR3 PLSCR4 PLXNA3 PLXNB2 PMPCA PNRC1 PODXL POFUT2 POGZ POLR1A POLR2C POLR2F POLR3C POLR3GL POM121C PON2 POP5 POU2F2 PPA1 PPARD PPBP PPCDC PPHLN1 PPIA PPIH PPP1R10 PPP1R16B PPP1R35 PPP2R2A PPP4C PPRC1 PPT1 PRDM10 PRELID1 PRG2 PRG3 PRIMPOL PRKACB PRKAG2 PRKAR1A PRKAR2A PRKAR2B PRKCA PRKCG PRKX PRNP PROK2 PROS1 PROSER1 PRPF3 PRPF31 PRPF38B PRPF8 PRR11 PRR12 PRR18 PRR7 PRRC1 PRRC2A PRRG4 PRTN3 PSAT1 PSEN2 PSKH1 PSMA3 PSMB2 PSMC1 PSMC2 PSMC3 PSMC4 PSMC5 PSMD1 PSMD11 PSMD2 PSMD3 PSMD6 PSMD9 PSME3 PSME4 PSMF1 PSPC1 PSRC1 PTAFR PTBP1 PTGFRN PTGS2 PTPA PTPN1 PTPN11 PTPN18 PTPRCAP PTS PTTG1IP PXMP2 PYDC1 PYGM PYHIN1 QKI QNG1 R3HDM1 R3HDM2 RAB11FIP4 RAB1A RAB24 RAB27B RAB30 RAB33B RAB37 RAB38 RABEP2 RABGAP1L RAD21 RAD51D RAF1 RAG1 RALGPS1 RALY RAN RANBP1 RAPGEF1 RAPH1 RAPSN RARS1 RASA1 RASA2 RASGRP4 RASIP1 RASL11B RASSF1 RASSF4 RAVER1 RBFOX2 RBM15B RBM39 RBM47 RBM5 RCAN1 RCBTB2 RCN1 RDH14 RDH16 RDM1 REEP5 RELB REPS2 RFC2 RFX1 RFX2 RGMB RGS12 RGS2 RGS5 RGS9BP RHAG RHCE RHOA RHOB RHOBTB1 RHOBTB2 RIC3 RIGI RILPL1 RILPL2 RIMOC1 RIPK2 RIPK3 RMP64 RNASE2 RNASE3 RNASE4 RNF10 RNF11 RNF114 RNF122 RNF125 RNF128 RNF144B RNF152 RNF167 RNF170 RNF220 RNF24 RNF34 RNH1 RNPEP RNPEPL1 ROM1 RPGRIP1 RPL36 RPN1 RPRD1A RPS27L RPS6KA5 RRAGC RRAGD RRBP1 RSAD2 RSRC1 RTCA RTN1 RTP4 RWDD3 S100PBP SAFB2 SAMD14 SAMM50 SAR1B SATB2 SAV1 SBDS SBF1 SBF2 SBNO2 SCAI SCAMP3 SCARB1 SCIN SCN4B SCRG1 SDAD1 SDC2 SDC4 SDF2 SEC13 SEC23IP SEC24A SEC24B SEC31A SEC61A1 SECISBP2L SELE SEMA3G SEMA4A SEMA4B SEMA4C SEMA4F SEMA6B SEMA7A SENP3 SEPHS2 SERINC1 SERPINA3 SERPINB2 SERPINB8 SERTAD3 SESN1 SESTD1 SF1 SF3A1 SF3A2 SF3B3 SF3B4 SFI1 SFMBT2 SGCE SGSM3 SGTA SH2D1A SH2D3C SH2D4B SH3BGRL2 SH3BP1 SH3TC1 SHF SHFL SHTN1 SIGIRR SIGLEC7 SIGMAR1 SIMC1 SIRPG SIRT3 SIRT5 SIX5 SLA2 SLAIN1 SLAMF7 SLC10A3 SLC11A1 SLC12A7 SLC13A3 SLC14A1 SLC16A10 SLC16A14 SLC16A7 SLC18A2 SLC22A23 SLC22A3 SLC23A2 SLC25A10 SLC25A12 SLC25A13 SLC25A21 SLC25A30 SLC25A33 SLC25A37 SLC25A47 SLC25A5 SLC26A1 SLC26A6 SLC26A8 SLC2A1 SLC31A1 SLC35A1 SLC35A4 SLC35B1 SLC35C1 SLC35E4 SLC35F2 SLC36A1 SLC36A2 SLC38A2 SLC38A5 SLC39A1 SLC39A11 SLC39A13 SLC39A14 SLC39A4 SLC39A9 SLC43A1 SLC44A1 SLC45A3 SLC49A3 SLC4A8 SLC50A1 SLC61A1 SLC66A1 SLC6A12 SLC7A1 SLC7A11 SLC8A1 SLC9A6 SLFN13 SLFN5 SLPI SMAD7 SMAP1 SMDT1 SMG6 SMIM14 SMIM20 SMN2 SMPDL3A SMURF1 SNAPIN SNCAIP SNRK SNRNP200 SNRNP25 SNRPD3 SNTB2 SNX1 SNX15 SNX24 SNX29 SNX7 SOAT1 SOAT2 SON SORD SOX4 SOX6 SP3 SP4 SPAG1 SPART SPATA6 SPEF1 SPHK1 SPHK2 SPICE1 SPINK2 SPN SPNS2 SPNS3 SPO11 SPOPL SPP1 SPPL2A SPRED1 SPRING1 SPSB1 SPTBN5 SPTY2D1 SRL SRPK2 SRRD SRSF9 SSBP2 SSC4D SSH1 SSR1 SSR2 SSTR4 ST3GAL1 ST3GAL6 ST6GALNAC4 STAMBP STAP1 STAP2 STARD10 STARD3NL STARD5 STAT1 STAT4 STING1 STK16 STK17B STK36 STK38L STK39 STOML2 STRAP STRIP2 STRN4 STX12 STX16 STXBP4 SUCO SUDS3 SUPT20H SVEP1 SYCP2 SYDE2 SYMPK SYNGR1 SYT8 SYTL1 SYTL4 TADA2B TAF13 TAF2 TAF7 TAGLN2 TAL1 TANGO6 TAOK1 TAP1 TARS3 TBC1D10C TBC1D14 TBC1D31 TBC1D9 TBCC TBKBP1 TBPL1 TBX21 TCEA2 TCEANC TCEANC2 TCOF1 TCP1 TCP11L1 TCTN3 TDRD3 TEC TENT2 TEP1 TET1 TET2 TET3 TEX2 TFDP2 TFIP11 TFR2 TGFB1 TGFBI TGIF2 TGM1 TGM3 THAP6 THBS1 THBS4 THNSL2 THOC5 TIAM1 TIMM17A TIMM23 TK2 TLCD1 TLE6 TLN2 TLR1 TLR4 TLR7 TM4SF1 TM9SF2 TMC3 TMCC1 TMCO6 TMED3 TMEM106A TMEM106C TMEM109 TMEM126B TMEM131 TMEM140 TMEM163 TMEM167A TMEM175 TMEM176B TMEM177 TMEM184C TMEM185A TMEM214 TMEM229B TMEM256 TMEM268 TMEM38A TMEM41B TMEM42 TMEM51 TMEM71 TMEM81 TMEM82 TMEM9 TMTC3 TNF TNFAIP1 TNFAIP3 TNFRSF10D TNFRSF11A TNFRSF9 TNFSF10 TNFSF14 TNIK TNNT3 TNPO1 TNXB TOB2 TOR1AIP2 TOR2A TOX TP53BP1 TP53I13 TPD52 TPK1 TRAK2 TRAM2 TRAPPC1 TRAPPC12 TRAPPC5 TRAPPC6A TREM2 TRERF1 TRIB2 TRIM21 TRIM3 TRIM33 TRIM5 TRIM6-TRIM34 TRIM68 TRIO TRMT2B TRPC6 TRPM2 TSC22D1 TSHR TSLIG3A TSLIG3B TSPAN13 TSPAN14 TSPAN31 TSPAN32 TSPO TSPYL1 TTC39C TUBA1A TUBB1 TUBB2B TUBB6 TUBGCP3 TUBGCP4 TUBGCP5 TUSC3 TUT4 TVP23B TWF1 TWSG1 TXK TXLNA TXN2 TXNIP TXNL4A TXNRD3 TYK2 TYW3 UBA2 UBA5 UBA7 UBAP2 UBASH3B UBE2J2 UBE2K UBE2L3 UBLCP1 UBQLN1 UBXN11 UCHL5 UCP2 UFM1 UGT8 UNC119B UNC13D UNC93B1 UPF3A UPF3B UQCC5 UQCRC1 UROS USE1 USO1 USP12 USP53 USPL1 UTP14A UTRN VAC14 VAMP4 VCAN VCP VEZF1 VIM VMA22 VPREB3 VPS13C VPS18 VPS26A VPS35 VPS53 VSIG10 VWF WASHC5 WBP11 WDFY3 WDR13 WDR24 WDR26 WDR6 WDR62 WDR70 WDR77 WIPI2 WIZ WRN XAF1 XCL1 XPC XPO4 XRCC5 XRN1 XYLB YARS1 YPEL1 YPEL3 YTHDC1 YTHDC2 YTHDF1 YWHAE YWHAZ ZBP1 ZBTB1 ZBTB20 ZBTB24 ZBTB26 ZBTB34 ZBTB7A ZC3H12C ZC3H12D ZC3H3 ZC3H4 ZC3H8 ZCCHC24 ZDHHC12 ZDHHC20 ZDHHC5 ZDHHC9 ZFHX3 ZFP36L1 ZFPM1 ZGPAT ZMAT1 ZMAT3 ZMIZ1 ZMYM3 ZMYM6 ZNF174 ZNF182 ZNF189 ZNF213 ZNF235 ZNF274 ZNF354C ZNF358 ZNF384 ZNF385A ZNF394 ZNF398 ZNF507 ZNF541 ZNF605 ZNF608 ZNF628 ZNF638 ZNF692 ZNF703 ZNF704 ZNF710 ZNF717 ZNF740 ZNF746 ZNF787 ZNF831 ZNRF1 ZRANB3 ZRSR2 ZSCAN2 ZSWIM8 ZW10 ZXDC ZYX ZZZ3
Column: ncomms14060-s13.xlsx-Veh_MUT_vs_Sud_MUT-Unnamed_17
Caption: Supplementary Data 12Genes differentially expressed between vehicle-treated and drug-treated wildtype U2AF1- and mutant U2AF1-expressing bone marrow cells (FDR<10%) in vivo

Genes (616): ABCG1 ABHD3 ABI3 ADAM20 ADAMTS14 ADCY6 ADCY7 ADGRF1 ADM2 AFAP1L2 AFG2B AGER AGFG2 AKR7L AKTIP ALDH8A1 ANKLE1 AOC3 AP5S1 APC2 APOL2 APOL4 APPL2 ARC ARHGAP30 ARHGEF16 ARHGEF19 ARHGEF39 ARHGEF40 ARL10 ARL6 ARMCX2 ARRDC3 ARVCF ASAP3 ASB13 ASPHD2 AVPI1 B3GAT3 B3GNT3 BAK1 BCL2L15 BCL3 BICDL1 BICRA BLCAP BMERB1 BRCA1 BRICD5 BRME1 BUB1B C10orf105 C10orf88 C11orf87 C12orf60 C19orf18 C1QL3 C1orf216 C3orf18 C3orf52 C4orf50 CABYR CACFD1 CAMKK1 CARD10 CASP9 CBX7 CBX8 CBY1 CC2D1A CCDC12 CCDC122 CCDC15 CCDC180 CCDC61 CCDC81 CCNB1IP1 CCNF CCNL1 CD200R1 CD300LB CD69 CDAN1 CEACAM19 CEL CELSR3 CENPI CENPK CEP126 CERS1 CFAP251 CFAP263 CFAP44 CFAP45 CGN CH25H CHAC1 CHAF1A CHMP1B CHN1 CHRNA9 CIAO1 CIPC CLCF1 CLEC5A CLMB CMTM8 CMYA5 CNOT12 CNTF COL12A1 COLEC11 CPSF4 CRISPLD2 CRTC1 CRYGS CTNS CXCL10 CYB5R5 CYP26B1 DAB2IP DBP DCAF4L1 DDX39B DDX47 DEPP1 DGKQ DHRS13 DNAJB9 DNAL4 DRP2 DVL1 DZIP1L E2F1 EEF1A2 EEF1AKMT3 EEF2KMT EFNA4 EFNB2 EIF4A1 ELL3 ELMO3 ENTPD6 EPGN EPM2AIP1 EPN2 ERBB2 ERBB3 ERMN ESYT3 EVI2A EVI5L EXOSC6 F3 F7 FAM114A1 FAM131A FAM161A FAM161B FAM171A2 FAM184A FAM76A FAM86B1 FBXO10 FBXO44 FGF18 FGF7 FGFR3 FITM2 FIZ1 FLRT2 FNDC7 FRMD3 FRMD8 FZD4 GABPB2 GADD45A GADD45B GADD45G GASK1A GBA2 GBGT1 GCM1 GCNA GDF3 GDPD3 GDPGP1 GEM GIT1 GLI1 GNB3 GOLGA1 GOLGA2 GOLGA8H GPR137C GPR155 GPR156 GPR157 GPR180 GPR19 GPR3 GPRASP3 GPRIN1 GPSM2 GRK5 GRK7 GRM8 GTF3C5 GUCA1B HAVCR1 HBA2 HBEGF HDAC11 HDAC4 HEATR3 HES6 HMGCL HOMEZ HOXB2 HSPA2 ICAM1 IER3 IFT70A IL10RB IL15RA IL1RN IL20RB INHBB IP6K2 IQGAP3 IQUB IRAG1 IREB2 ITGA2 ITPR3 JAGN1 JDP2 JPH2 JUN KBTBD12 KBTBD13 KCNE3 KCTD21 KCTD7 KHK KIAA0513 KIF21A KIF26A KIF2C KIF4B KLF2 KLHDC8B KLHL22 KLHL23 KLHL9 KLRG2 KRCC1 KTI12 LACC1 LDLRAP1 LFNG LHX6 LIMK1 LIN52 LIN7B LIPE LPAR2 LPAR6 LRIT3 LRP8 LRRC20 LRRC3 LRRC45 LRRC63 LRRC75B LRRN2 LRTM3 LVRN LY6G5C LYSMD4 MAFA MAFB MAPK13 MATCAP1 MDFI MEAK7 MED29 MEP1B MESP1 METTL1 MICAL2 MICALL2 MKNK2 MKS1 MND1 MOCS1 MOCS3 MORN4 MPV17L2 MR1 MRM1 MROH7 MRPS26 MS4A7 MSS51 MT1X MTHFSD MTX3 MVD MYH3 MYLK2 MYLK4 MYO19 NAA40 NAIF1 NBPF1 NBPF3 NCBP3 NCDN NCKIPSD NDST1 NEK8 NEURL1B NFKBIZ NLRC3 NMNAT1 NOSTRIN NOXRED1 NPIPB15 NR2C2AP NUDT18 NUTM2D NXPE2 OMG OR2AE1 OR2G2 OR2G3 OR52N2 OR52N4 OR52P1 OR5B12 OR5B21 OSBPL3 OSBPL5 OVGP1 OXTR P2RX7 PACSIN3 PAQR4 PCDH10 PCDHGA6 PCDHGA9 PCDHGB2 PCDHGB3 PDE4B PDGFRB PDPK1 PDZK1 PELI3 PEX11A PEX12 PEX3 PFKFB4 PHKG1 PHLDB1 PHOSPHO2 PIGV PIGZ PITHD1 PKMYT1 PLCB3 PLCD4 PLEKHG4B PLEKHH3 PLEKHJ1 PMFBP1 PMM1 PNPLA3 POFUT1 POLA2 POP1 POPDC2 PPFIBP2 PPM1F PPP1R37 PPP2R5B PRDM1 PRELID3A PRICKLE1 PRPF3 PRPF38B PRR22 PSD PTCD2 PTGIR PTPDC1 PUDP PUS10 PXMP4 PYCR3 PYGO2 RAB23 RAB29 RAB37 RAB42 RABGGTB RAD51 RADIL RAPGEFL1 RASA4 RASD1 RASL11A RASSF7 RBAK RBM11 RCAN3 RDH16 RELL2 RFC4 RFLNA RFX8 RGS4 RHNO1 RHOB RHOBTB1 RIBC2 RND1 RNF170 RNF215 RPL17 RPS6KL1 RRH RTL9 RTP4 RXYLT1 S1PR2 S1PR3 SAC3D1 SAMD10 SAPCD1 SAPCD2 SASH3 SASS6 SCN8A SDE2 SFXN5 SGK1 SH2D4A SH2D5 SH3PXD2B SH3RF3 SIRT6 SLAMF8 SLBP SLC12A8 SLC17A5 SLC22A5 SLC25A27 SLC25A34 SLC25A42 SLC27A4 SLC2A10 SLC2A4 SLC30A1 SLC30A4 SLC35E4 SLC35H1 SLC36A1 SLC37A1 SLC38A12 SLC3A1 SLC46A1 SLC46A3 SLC66A1 SLC6A9 SLC7A2 SLC8B1 SLFN5 SMG5 SNX27 SPATA18 SPMIP4 SPRY1 SPRY3 SRD5A2 SREBF1 SRRD SRRM5 SRSF8 SSPN ST3GAL3 ST3GAL4 STPG1 STUM STX5 STYK1 SWI5 SYCP3 SYNE3 SYNGR3 SYNM SYT15 TAB1 TAF1D TAF7L TANGO2 TAS2R10 TAS2R13 TAS2R19 TAS2R20 TAS2R30 TAS2R31 TAS2R43 TAS2R46 TAS2R50 TAS2R7 TAS2R8 TAS2R9 TBC1D24 TBX19 TCEANC2 TECPR2 TEDC2 TESMIN TFAP2E TFCP2L1 TGFB2 TGM1 THEM6 TIGD3 TK2 TLCD1 TLR10 TMEM120B TMEM150B TMEM150C TMEM200A TMEM222 TMEM236 TMEM267 TMEM44 TMEM72 TMEM74 TMEM80 TMOD2 TPH1 TPRN TRAIP TRAK2 TRIM26 TRIM36 TRIM45 TRIM6 TRIM65 TRIM66 TRIP6 TSSC4 TTC22 TTYH2 TUB TUBA8 TUBGCP5 TXLNB TXNIP UACA UBOX5 ULBP1 USP19 USPL1 VAV2 VGF VN1R1 VSTM4 WDR31 WIPI1 XCL1 XKR5 YRDC ZBTB6 ZC2HC1A ZC3H12A ZC3HAV1L ZCCHC18 ZCCHC24 ZDHHC18 ZFP90 ZFPL1 ZFYVE21 ZGLP1 ZNF132 ZNF16 ZNF35 ZNF350 ZNF391 ZNF394 ZNF404 ZNF408 ZNF410 ZNF420 ZNF474 ZNF483 ZNF488 ZNF552 ZNF597 ZNF614 ZNF616 ZNF668 ZNF669 ZNF681 ZNF729 ZNF732 ZNF774 ZNF79 ZNF81 ZNF878 ZNHIT2
Column: ncomms14060-s2.xlsx-Data-Supplementary_Data_1_Genes_differentially_expressed_DESeq_FDR_5_log2FC_1_in_primary_human_CD34_hematopoietic_cells_treated_with_Sudemycin_D6
Caption: Supplementary Data 1Genes differentially expressed (DESeq, FDR<5%, |log2FC>1|) in primary human CD34+ hematopoietic cells treated with Sudemycin D6

Genes (609): ABCG1 ABHD3 ABI3 ADAM20 ADAMTS14 ADCY6 ADCY7 ADGRF1 ADM2 AFAP1L2 AFG2B AGER AGFG2 AKR7L AKTIP ALDH8A1 ANKLE1 AOC3 AP5S1 APC2 APOL2 APOL4 APPL2 ARC ARHGAP30 ARHGEF16 ARHGEF19 ARHGEF39 ARHGEF40 ARL10 ARL6 ARMCX2 ARRDC3 ARVCF ASAP3 ASB13 ASPHD2 AVPI1 B3GAT3 B3GNT3 BAK1 BCL2L15 BCL3 BICDL1 BICRA BLCAP BMERB1 BRCA1 BRICD5 BRME1 BUB1B C10orf105 C10orf88 C11orf87 C12orf60 C19orf18 C1QL3 C1orf216 C3orf18 C3orf52 C4orf50 CABYR CACFD1 CAMKK1 CARD10 CASP9 CBX7 CBX8 CBY1 CC2D1A CCDC12 CCDC122 CCDC15 CCDC180 CCDC61 CCDC81 CCNB1IP1 CCNF CCNL1 CD200R1 CD300LB CD69 CDAN1 CEACAM19 CEL CELSR3 CENPI CENPK CEP126 CERS1 CFAP251 CFAP263 CFAP44 CFAP45 CGN CH25H CHAC1 CHAF1A CHMP1B CHN1 CHRNA9 CIAO1 CIPC CLCF1 CLEC5A CLMB CMTM8 CMYA5 CNOT12 CNTF COL12A1 COLEC11 CPSF4 CRISPLD2 CRTC1 CRYGS CTNS CXCL10 CYB5R5 CYP26B1 DAB2IP DBP DCAF4L1 DDX39B DDX47 DEPP1 DGKQ DHRS13 DNAJB9 DNAL4 DRP2 DVL1 DZIP1L E2F1 EEF1A2 EEF1AKMT3 EEF2KMT EFNA4 EFNB2 EIF4A1 ELL3 ELMO3 ENTPD6 EPGN EPM2AIP1 EPN2 ERBB2 ERBB3 ERMN ESYT3 EVI2A EVI5L EXOSC6 F3 F7 FAM114A1 FAM131A FAM161A FAM161B FAM171A2 FAM184A FAM227A FAM76A FAM86B1 FBXO10 FBXO44 FGF18 FGF7 FGFR3 FITM2 FIZ1 FLRT2 FNDC7 FRMD3 FRMD8 FZD4 GABPB2 GADD45A GADD45B GADD45G GASK1A GBA2 GBGT1 GCM1 GCNA GDF3 GDPD3 GDPGP1 GEM GIT1 GLI1 GNB3 GOLGA1 GOLGA2 GOLGA8H GOLGA8O GOLGA8R GPR137C GPR155 GPR156 GPR157 GPR180 GPR19 GPR3 GPRASP3 GPRIN1 GPSM2 GRK5 GRK7 GRM8 GTF3C5 GUCA1B HAVCR1 HBA2 HBEGF HDAC11 HDAC4 HEATR3 HES6 HMGCL HOXB2 HSPA2 HSPE1-MOB4 ICAM1 IER3 IFT70A IL10RB IL15RA IL1RN IL20RB INHBB IP6K2 IQGAP3 IQUB IRAG1 IREB2 ITGA2 ITPR3 JAGN1 JDP2 JPH2 JUN KAT14 KBTBD12 KBTBD13 KCNE3 KCTD21 KCTD7 KHK KIAA0513 KIF21A KIF26A KIF2C KIF4B KLF2 KLHDC8B KLHL22 KLHL9 KLRG2 KRCC1 KTI12 LACC1 LDLRAP1 LFNG LHX6 LIMK1 LIN52 LIN7B LIPE LPAR2 LPAR6 LRIT3 LRP8 LRRC20 LRRC3 LRRC45 LRRC63 LRRC75B LRRN2 LRTM3 LVRN LY6G5C LYSMD4 MAFA MAFB MAPK13 MATCAP1 MDFI MEAK7 MED29 MEP1B MESP1 METTL1 MICALL2 MILR1 MKNK2 MKS1 MND1 MOCS1 MOCS3 MORN4 MPV17L2 MR1 MROH7 MRPS26 MS4A7 MSS51 MT1X MTHFSD MTX3 MVD MYH3 MYLK2 MYLK4 NAA40 NAIF1 NBPF1 NBPF3 NCDN NCKIPSD NDST1 NEK8 NEURL1B NFKBIZ NLRC3 NMNAT1 NOSTRIN NOXRED1 NPIPB15 NR2C2AP NUTM2D NXPE2 OMG OR2AE1 OR2G2 OR2G3 OR52N2 OR52N4 OR52P1 OR5B12 OR5B21 OSBPL3 OSBPL5 OVGP1 OXTR P2RX7 PACSIN3 PAQR4 PCDH10 PCDHGA6 PCDHGA9 PCDHGB2 PCDHGB3 PDE4B PDGFRB PDZK1 PELI3 PEX11A PEX12 PEX3 PFKFB4 PHKG1 PHLDB1 PHOSPHO2 PIGV PIGZ PITHD1 PKMYT1 PLCB3 PLCD4 PLEKHG4B PLEKHH3 PLEKHJ1 PMFBP1 PMM1 PNPLA3 POFUT1 POLA2 POP1 POPDC2 PPFIBP2 PPM1F PPP1R37 PPP2R5B PRDM1 PRELID3A PRICKLE1 PRPF3 PRPF38B PRR22 PSD PTCD2 PTGIR PTPDC1 PUDP PUS10 PXMP4 PYCR3 PYGO2 RAB23 RAB29 RAB37 RAB42 RABGGTB RAD51 RADIL RAPGEFL1 RASA4 RASD1 RASL11A RASSF7 RBAK RBM11 RCAN3 RDH16 RELL2 RFC4 RFX8 RGS4 RHNO1 RHOB RHOBTB1 RIBC2 RND1 RNF170 RNF215 RPL17-C18orf32 RPS6KL1 RRH RSKR RTL9 RTP4 RXYLT1 S1PR2 S1PR3 SAC3D1 SAMD10 SAPCD1 SAPCD2 SASH3 SASS6 SCN8A SDE2 SFXN5 SGK1 SH2D4A SH2D5 SH3PXD2B SH3RF3 SIRT6 SLAMF8 SLBP SLC12A8 SLC17A5 SLC22A5 SLC25A27 SLC25A34 SLC25A42 SLC27A4 SLC2A10 SLC2A4 SLC30A1 SLC30A4 SLC35E4 SLC35H1 SLC36A1 SLC37A1 SLC38A12 SLC3A1 SLC46A1 SLC46A3 SLC66A1 SLC6A9 SLC7A2 SLC8B1 SLFN5 SMG5 SNX27 SPATA18 SPMIP4 SPRY1 SPRY3 SREBF1 SRRD SRRM5 SSPN ST3GAL3 ST3GAL4 STPG1 STUM STX5 STYK1 STYXL2 SWI5 SYCP3 SYNGR3 SYNM SYT15 TAB1 TAF1D TAF7L TANGO2 TAS2R10 TAS2R13 TAS2R19 TAS2R20 TAS2R30 TAS2R31 TAS2R43 TAS2R46 TAS2R50 TAS2R7 TAS2R8 TAS2R9 TBC1D24 TBX19 TCEANC2 TECPR2 TEDC2 TESMIN TFAP2E TFCP2L1 TGFB2 TGM1 THEM6 TIGD3 TK2 TLCD1 TLR10 TMEM120B TMEM150B TMEM150C TMEM200A TMEM222 TMEM236 TMEM267 TMEM44 TMEM72 TMEM74 TMEM80 TMOD2 TPH1 TPRN TRAIP TRAK2 TRIM26 TRIM36 TRIM45 TRIM6 TRIM65 TRIM66 TRIP6 TSSC4 TTC22 TTYH2 TUB TUBA8 TXLNB UACA UBOX5 ULBP1 USP19 USPL1 VAV2 VGF VN1R1 VSTM4 WDR31 WIPI1 XCL1 YRDC ZBTB6 ZC2HC1A ZC3H12A ZC3HAV1L ZCCHC18 ZCCHC24 ZDHHC18 ZFP90 ZFPL1 ZFYVE21 ZGLP1 ZNF132 ZNF16 ZNF35 ZNF350 ZNF391 ZNF394 ZNF404 ZNF408 ZNF410 ZNF420 ZNF474 ZNF483 ZNF552 ZNF559-ZNF177 ZNF597 ZNF614 ZNF616 ZNF668 ZNF669 ZNF681 ZNF729 ZNF732 ZNF774 ZNF79 ZNF81 ZNF878 ZNHIT2
Column: ncomms14060-s2.xlsx-Data-Unnamed_1
Caption: Supplementary Data 1Genes differentially expressed (DESeq, FDR<5%, |log2FC>1|) in primary human CD34+ hematopoietic cells treated with Sudemycin D6

Genes (237): ABLIM1 AIRIM ANKHD1 APTX ARFGAP2 ARHGAP1 ARHGAP11A ARHGDIA AUP1 AURKB BAP1 BAZ2A BCOR BEND5 BRD1 BRD9 BSDC1 BTBD10 C1D C21orf58 C5orf22 CCAR1 CCNJ CCNL2 CDC27 CDK13 CEP120 CEP170 CEP192 CEP57L1 CHD2 CLINT1 CLK1 CLK3 CMTM3 CNOT2 CNOT3 COPS2 COPS3 CSE1L CXorf38 CYB5R1 CYP2R1 DCBLD2 DDX11 DDX27 DDX47 DDX5 DDX56 DENND10 DHPS DHX57 DNAJC17 DOCK10 DYRK1A EI24 EIF3D EIF4A1 ELF2 ENY2 ERCC3 FAM135A FAM13A FASTKD3 FBXO38 FBXW2 FBXW5 FOSL2 FTSJ3 GATD1 GGA2 GIGYF2 GIT2 GMEB1 GNL3 GPATCH4 GUCY1A1 HCFC1 HDAC7 HDDC3 HECTD1 HIPK2 HNRNPH1 HPS4 IL33R ILF2 INO80D INTS3 KANSL2 KANSL3 KCTD10 KCTD9 KDM2B KDM5D KHDC4 KMT2A KRIT1 LAIR1 MACF1 MANBA MECOM MED6 METTL15 METTL17 MIB1 MMS22L MORF4L2 MRS2 MTFR1L MTRF1L MUTYH MVD MYNN N4BP2L2 NAP1L4 NCAPG2 NCOA7 NEMF NEURL4 NFKBID NKIRAS2 NKTR NOP16 NSMCE2 NUMA1 NUP62 OGT ORC2 OXNAD1 PARP2 PDCD6IP PDPR PHC3 PHF20L1 PHF21A PHTF1 PIH1D1 PPP1R9B PPP4R3A PQBP1 PRKCB PSIP1 PTPN7 PUS7 QKI RACK1 RAD52 RALGAPB RALGDS RANBP10 RANBP3 RBBP8 RBM25 RBM5 RBM6 RBMX RC3H1 RELA REXO1 RFC2 RIOK1 RIPOR3 RMDN3 RNF111 RNF126 RNF216 RNF8 RPS27A RPS6KB1 RRP7A RSRC2 RSRP1 RTCA SAAL1 SACM1L SCYL3 SDAD1 SEC62 SECISBP2 SETD4 SETD5 SH3TC1 SHPRH SLC35B1 SLC43A3 SMG7 SMPD4 SNRPB SNX5 SOAT1 SREK1 STIL STRN4 SUPT20H SUPT7L SYNRG TASOR TBC1D7 TBL2 TERF2 THOC1 TIAL1 TMEM127 TMEM231 TNK2 TNPO2 TNPO3 TOE1 TRIM26 TRIM27 TRIM37 TSEN54 TTC3 TUBE1 TUT4 U2AF1L4 UBE2D3 UBL4A UBR5 UPF1 USP37 VEZF1 VPS26C VPS54 WDR26 WSB1 XRN1 ZCCHC10 ZDHHC14 ZFAND2B ZMYND8 ZNF124 ZNF337 ZNF41 ZNF410 ZNF557 ZNF561
Column: ncomms14060-s3.xlsx-Alt_3_SS-Unnamed_1
Caption: Supplementary Data 2Differentially spliced junctions (FDR<5%, |delta percent spliced in or PSI (Δψ)|>10%) in primary human CD34+ hematopoietic cells treated with Sudemycin D6

Paper: PMC5227701 (part 2 of 3)
